Paper: PMC7906164 (part 3 of 3)
Gene lists read by software from the paper's tables and supplementary files (Rummagene). Names were converted to human gene symbols, whatever the organism studied; row order is not kept.

Column: aging-13-202417-s002.xls-Supplementary_Table_1-Unnamed_9
Caption: the four aforementioned datasets. As demonstrated in Figure 3A, 45 common DEGs were detected (**Supplementary Table 1**)
Genes (18): ATP2A2 C3 CBX6 CHSY1 COL1A2 CORO2B CRABP2 CSRP2 FAM216A FBLN5 GRIA2 RAB31 RBMS1 TCF4 TMEM204 TSPYL2 TWF1 VCAN

Column: aging-13-202417-s002.xls-Supplementary_Table_1-Unnamed_10
Caption: the four aforementioned datasets. As demonstrated in Figure 3A, 45 common DEGs were detected (**Supplementary Table 1**)
Genes (16): ARMCX1 CDO1 GABBR1 GPRASP1 GSPT2 MAGEH1 MUC1 NDN PDS5B PEG3 S100A10 ST14 TRO TSPYL5 VAMP8 WNT2

Column: aging-13-202417-s002.xls-Supplementary_Table_1-Unnamed_11
Caption: the four aforementioned datasets. As demonstrated in Figure 3A, 45 common DEGs were detected (**Supplementary Table 1**)
Genes (15): CDCA3 CENPE CEP55 CRBN DTL HMMR KIF18A MTCH2 NMT2 ROR2 RRM2 SDF2L1 SHISAL1 TCEAL2 ZFP2

Column: aging-13-202417-s002.xls-Supplementary_Table_1-Unnamed_12
Caption: the four aforementioned datasets. As demonstrated in Figure 3A, 45 common DEGs were detected (**Supplementary Table 1**)
Genes (12): ADAMTS5 DPP6 FJX1 FOSB FOXJ1 GABRP HBB NAP1L3 NR3C1 PI3 SRPX WFDC1

Column: aging-13-202417-s002.xls-Supplementary_Table_1-Unnamed_14
Caption: the four aforementioned datasets. As demonstrated in Figure 3A, 45 common DEGs were detected (**Supplementary Table 1**)
Genes (39): ADAMTS16 ARHGAP10 ASCC1 BET1 BHMT2 BIRC5 BNC2 CCN1 CEACAM8 CLEC10A CMTR1 CXCL12 DCHS1 DGLUCY EFS EZR GNG11 LYPLA2 MUC1 MXRA8 MYO15B MYO9A OSR2 PCED1A PLS1 PNMA1 PPIF PRRC2A SLC25A36 SMIM5 SORT1 SOWAHC STAMBPL1 STYX TICRR UBE2C VAMP8 WT1 YIPF7
